Paper: PMC9356056
Source: Rummagene, which extracts columns of genes from supplementary tables. Genes are given as human symbols even where the study used another organism, and not in the table's order.

Column: 12276_2022_Article_798.nxml--Gene_symbols
Caption: in particular, specific phosphorylation motifs have been reported in proteins interacting with ankyrin-G (Table **1**)  Phosphorylation motifs of proteins interacting with ankyrin-GCHL1L1CAMNFASCNRCAMRHBGSCN1BSCN1ASCN2ASCN3ASCN8ASCHIP-1IQCJ-SCHIP-1DAGLAUSP9X
Genes (13): DAGLA SCN8A NFASC SCN1B SCN2A SCN3A RHBG USP9X L1CAM SCHIP1 SCN1A NRCAM CHL1
